Paper: PMC4717387
Gene lists read by software from the paper's tables and supplementary files (Rummagene). Names were converted to human gene symbols, whatever the organism studied; row order is not kept.

Column: jclinpath-2015-202900.nxml--Antigen
Caption: hemangioblastoma and CCRCC, suggesting the possibility of VHL syndrome. Immunohistochemistry data are summarised in **table 2**  Results of immunohistochemical staining in renal hemangioblastoma (RH)VimentinS100InhibinNSEEMACK7CK8CKCD10AE1/AE3HMB45CD31CD34PAX8
Genes (7): CD34, ENO2, KRT7, KRT8, PAX8, PECAM1, PMEL

Column: jclinpath-2015-202900.nxml--Unnamed_0
Genes (8): CD34, ENO2, KRT7, KRT8, MME, PAX8, PECAM1, PMEL
